Source: Rummagene, which extracts columns of genes from supplementary tables. Genes are given as human symbols even where the study used another organism, and not in the table's order.

Genes (305): SPAG9 PCBP3 MC1R NUCLEOLIN LUC7L3 AGRN GAK AFDN CERCAM WSB1 ZMYND8 RNF213 KCNIP2 SHTN1 RBM39 MCF2L HNRNPU RNF220 RSRP1 RXRA CCDC13 NTM CDK5RAP3 EPB41L3 HSPA1L DYNLL2 MICALL2 ANK2 UBC NFAT5 MAPK8IP3 DDX5 ZNF462 SPECC1 ELOF1 PCNT MAP7 PRPF8 RBFOX1 ARHGEF4 NCAM1 TTC3 GOLM1 PABPN1 RALGDS LUC7L2 DOCK9 RBM5 LCNL1 SETD5 NCOR2 NUMBL SRSF5 RAB40B TNIK PAPLN SUGP2 TTLL7 MACF1 BRD9 SFSWAP DCTN1 MYO9B CLMN SRGAP3 PIGH MINK1 MOBP SAFB2 SMARCA4 PLEKHH1 SF3B2 JAKMIP3 SPOCK2 TMEM258 FMC1-LUC7L2 PLEKHG3 SFPQ PREX1 DDX17 CHD6 SIK3 UNC13A GLUL DICER1 ZNF207 RBM33 CAPRIN2 DDX39B BDP1 ARHGAP21 MYRF CSNK1E NAV1 KMT2A ADAMTS10 KIF1A BRD2 PTP4A2 SON MAT2A KNDC1 KIDINS220 PNISR ABCA2 TAF1 RYR3 NRXN3 MYO5A SPPL2B TJP1 KCNH8 MAP4K4 MAP2 TMEM179 HSPA1B HSP90AA1 ZGPAT CELF2 PRPF3 SZT2 MATR3 ABCC5 TRRAP DOCK1 WNK1 SRGAP2 CNTNAP2 ANKRD11 BPTF HNRNPA2B1 CCDC88A PSPC1 SNRNP70 ARF3 MAP1B DYSF TRIM9 RASGRF1 BIN1 LRRC37B LDLRAD4 EVI5L SNURF RDX EVL SF1 BAZ2B OGA ACTN2 BLTP1 RNF111 FAM193A RNASET2 SRRM2 HHATL CEP170B PPFIA2 STX16 SEMA4D DOCK5 SRSF11 ACTN1 CRTAC1 APP CIT CCDC39 GRIA2 TNS1 FNBP1 SYNE1 MYH9 CALD1 SAFB MYT1L ATP1A2 ANK3 DNM3 DSCAM HYDIN CDC42BPB ELAVL3 MAGI2 EXOSC10 RASAL1 LIMCH1 TCF25 SUN1 DST SLTM TTC14 POGZ HIPK2 SUPT6H IFITM10 PTK2 GET4 PDE4DIP KIAA0930 ZNF532 PRP4K ATN1 DLGAP2 TAOK1 DIP2C MAPT NFASC ALMS1 TAOK3 SPEN PTGDS SRRM1 DMTF1 PHC3 QKI HSP90AB1 PXK PFKFB3 GGA2 ARGLU1 PRRC2C GRIN1 CHD2 IPO13 SIPA1L1 B4GALNT4 BCL2L2-PABPN1 SPTAN1 DIDO1 ASPNAT TMEM229B HSPA1A MCM3AP GOLGB1 BRD8 SRPK3 HNRNPDL CLASRP DOCK10 NISCH ST18 USP54 SMARCC2 KMT2C NCOR1 ZC3H13 PCM1 HIP1R EPB41L2 CDK12 PIP4K2A PPP1R12A MBNL2 DYNC1H1 C10orf90 YLPM1 IGSF9B AMER2 TACC1 RERE PNPLA7 GABBR1 KALRN GOLGA7B CEP295 KPNA4 RBM6 PCMTD2 SEPTIN8 PNN NUMA1 LENG8 TSPYL2 ATXN1 NRBP2 PLXNB3 SRRT MPRIP SEPTIN4 TMEM63A FMNL2 MPHOSPH8 GRIN2A SENP6 NACC2 MYO18A CNTN2 TRIM2 ACIN1 EIF3A ZNF471 DAAM2 NASP CLK1 CNTNAP4 ARHGAP32 LMF1 RGS7 SPTBN1 NKTR RBM25 CDK18 MYO6 GOLGA4 LUC7L
Column: 401_2018_1870_MOESM2_ESM.xlsx-2e_conserved_TDP-43_targets-gene_id
Caption: Supplementary material 2 (XLSX 18638 kb)

Paper: PMC6215775
